Gene lists read by software from the paper's tables and supplementary files (Rummagene). Names were converted to human gene symbols, whatever the organism studied; row order is not kept.

Genes (576): TP53I11 ABCA1 KCNK1 CRTAC1 ADCY8 TOX EYA4 CACNA2D3 RIMBP2 METAP1D CDH12 MAN1A1 SLIT2 TMOD1 DCLK2 SHROOM4 PRR16 KITLG IQCJ PARD3B C1QA CD9 NTN1 SYN3 TRPM3 PLCXD3 BCAS1 MYO1D RUNX1 PBX3 MAP7 GRIK1 KHDRBS3 SLC6A1 RBM47 ENTPD1 SLC1A2 CNTNAP4 BRINP3 SV2C PDE1A NETO1 DCC LRP8 SCARA3 QSOX1 MRC1 PTPRC RASGEF1B SEL1L3 HS3ST4 OSBPL10 MBP WNT7B FEZF2 TGFB2 MT-ND2 LRIG1 COL9A1 RBMS3 PLD5 RFX4 FSTL5 DAB1 CACNA2D2 LUZP2 HDAC9 CDH9 SULF1 THSD7A KANK1 SYBU MAST4 VWF VWC2L BNC2 SEMA6D LAMA3 CCBE1 DPP10 LYN ANO3 CTSH FAM81A CENPS-CORT APBB1IP PLCH1 EPHA6 NR4A2 IGFBP3 BDNF GPR37L1 ATP2B4 TGFBR1 FSTL4 LDLRAD4 C1QB RGS20 WLS VIM STAB1 LAMA2 NECTIN3 KCNT2 CXCL14 OVOL2 TRHDE PNOC SATB2 PLCL1 CEP126 KLHL5 EPHB6 SLC2A5 GLUL CRYBG3 SOD2 GABRG3 IL2RA WSCD1 NELL1 EFNA5 NOS1 PLCE1 KCTD8 SPARC HECW1 MLC1 GFAP MSMO1 GABRQ NRG1 KCNIP1 ARL6IP5 HS3ST2 ADAMTS3 SCAI PDE3A NAALAD2 RPS6KA2 CUX2 TMEM117 DGKB ID2 DKK2 ARHGAP10 CNTN3 NCAM2 SLC16A3 CTSB TAFA1 BIN2 MCTP1 ZFPM2 HMCN1 IGFBP7 MEIS2 ELMO1 TENM2 PRSS12 PCDH17 IL18 ZMAT4 CDH4 SLC32A1 HCK SULF2 NFIB PEX5L GRIN2A CADPS2 PENK POU6F2 SLC39A8 PSD3 ST8SIA5 B4GALT6 ADRA1B TENM3 KIT FAM184A CNTN5 RYR3 OLFM3 EPHA7 PRKG1 NEDD4L SORCS3 VSIG4 KCNH1 ZFHX4 SDK1 GRM7 NWD2 VSIR PDGFRA GLDC CTSC PCSK5 LAMP5 TSPAN5 PTN TLE4 CPM CYBA ITGAM KIAA1217 SVEP1 ZBTB20 EGFL7 ARPP21 SLC35F4 AOAH LTBP4 PAM CBLN2 ZNF804B MS4A7 GRIN3A PMP22 ATP10A ATP1A4 IL1RAPL2 SOX6 SNTB2 FBXL7 FOXP1 CD48 CDH19 CD44 KCNB2 CDH20 CPLX1 SLA SRGN GPC6 PTCHD4 SPARCL1 RGS6 RYR1 NRP2 FABP7 SDK2 DSCAM HOMER1 CLU ZNF536 CACNA2D1 ADAMTSL1 LDLRAD3 SEMA5A LYZ MSI2 CCN3 EPHA5 GABRA1 TIAM1 GAD1 BMPER ASIC2 SLC35F3 GRIA4 SAMD4A SORCS1 ENC1 DAB2 COL24A1 GAD2 MCC LHFPL3 SHISA6 LRMDA FGF13 PLXNA4 TGFBR2 RYR2 SAMSN1 COL11A1 SLCO2B1 ARHGEF26 NHS GRIK2 TNC GABRA2 PPP4R4 AK5 SPHKAP AQP4 FGFR1 RELN CPNE4 ADAMTS16 CDH13 LAPTM5 TRPC4 PLXDC2 SYNPR ANK1 VEGFA PDE1C CRACDL TMTC2 ITGB2 SHROOM3 PBX1 SLIT1 PIEZO2 KCNIP4 TMEM132C IGSF21 DOCK8 LAMA4 NTNG1 KYNU FKBP5 ISLR2 CDH8 C1QL3 MT-ND3 CMTM8 CELF4 SERPINA3 CCK TPD52L1 GULP1 KCNQ5 NYAP2 NNAT DPYD BCAN CYP7B1 SV2B PDE7B OPN3 SLC24A2 NR4A3 SPOCK3 MT-ATP6 CHD7 NEGR1 ADAMTS6 PIK3AP1 FOXP2 ABTB2 CIT TMEM132D LTBP1 PTPRZ1 CPNE8 NR3C2 UNC5C MICAL2 RUNX2 TNFRSF1B VWDE PTK2B TNFAIP3 FLT1 LMO3 EVA1C PXDNL SLC1A3 HCRTR2 ELAPOR2 GPC5 F3 ADGRD1 RUNX1T1 KLHL1 CD14 SLIT3 SORBS2 ITPR1 PTPRK GLIS3 POSTN RAPGEF5 CA8 RIN2 ANTXR1 TTYH2 UNC5D FAM107A RPH3A TNS3 SNTG2 CNTNAP5 AGBL4 CLMP EPN2 IGF2BP3 CA10 FOXO1 KCNJ3 GAB1 DSCAML1 RORB IGFBP2 CHST9 CHSY3 APOE SLC4A4 BMP5 RFX3 RIT2 ARL15 GRIP2 IGF1 PCSK1 GABRA5 GRIP1 KCNC2 RSPO2 INPP4B VMO1 CYBB ASTN2 ADGRL2 STOM KHDRBS2 SOX5 CALB2 LDB2 NKAIN3 FAT4 SH3RF1 PECAM1 CSF1R FCER1G TNR NTNG2 MAML3 HS6ST3 ARHGAP44 SRGAP1 RXFP1 ALK POU2F2 STYK1 TCF7L1 TSHZ3 FLI1 PRDM16 OXR1 CRYM PCDH15 KAT2B NRP1 CD163L1 SEMA3E VCAN NHSL1 STK32A ZNF385B ARHGAP42 ABTB3 LRRTM4 GALNTL6 PDE4B MAGI3 TMEM47 DPP6 GBE1 PLLP NPY STAC MYO3A IQGAP2 CST3 RAI14 ZEB1 RAP1GAP2 NXPH1 PID1 EPHA3 ELAVL2 PLP1 GLRA3 KIF26B CRHBP KLHL29 SLC9A9 MAML2 CEP112 CCNH ANOS1 ROBO1 ZNF804A VIP MECOM PTPRM ERBB4 ST6GAL2 NPAS3 CDH18 NFIA KCNH7 FBN2 ZCCHC24 SH3GL2 SST KCNAB1 ADARB2 PLPP4 KCNH5 SLC11A1 PDE10A PDZRN3 BMP6 PDZD2 RGS12 TAFA2 ZBTB16 SPP1 EBF1 C1QC TAC1 GALNT13 PITPNC1 STXBP6 CD163 PARM1 MYRIP MAOB NETO2 ZNF385D SEMA3A KCTD16 ADGRV1 CLSTN2 R3HDM1 TET3 LHFPL6 MLIP MDGA2 BRINP1 PIP5K1B CNR1 CTSZ SPON1 GAREM1 DOCK10 MERTK IFNGR2 KIF13A DOCK2 EYS VWC2 ANO6 SGCZ CNIH3 PROX1 TMEM178A CNKSR2 SEMA3C C1QL1 SAMD5 CLVS1 EGFR EPHA4 RGS4 MEGF11 CEMIP TMTC1 ABI3BP CLEC3B NDST3 MDGA1 RASGRF2 FYB1 TRPS1 MFHAS1 CHST11 TSHZ2 ST6GALNAC5 RCAN2
Column: mmc2.xlsx-Sheet1-Marker_gene
Caption: Table S3. Marker genes of subtypes of neurocytes

Paper: PMC9171284
